Paper: PMC10057851
Gene lists read by software from the paper's tables and supplementary files (Rummagene). Names were converted to human gene symbols, whatever the organism studied; row order is not kept.

Column: pcbi.1010961.s001.xlsx-Fig_3E-Unnamed_3
Caption: Data for generating figures in the main text.Sheets in S1_Table.xlsx with names “Fig 1C” and “Fig 1D” show the tables containing the data for generating Fig 1C and Fig 1D in our main text. Similarly, sheets “Fig 2A” to “Fig 2E” and “Fig 3A” to “Fig 3E” show the corresponding data for generating our Fig 2A to Fig 2E and Fig 3A to Fig 3E in main text respectively.(XLSX)  Click here for additional data file
Genes (10): PSMC1, BCL9, FBLN5, QARS1, NHERF2, DOCK1, BZW1, SERPIND1, EIF4G1, BRCA2

Column: pcbi.1010961.s003.xlsx-supp_tab1-Unnamed_3
Caption: **S3 Table**  Literature proofs for validating uniquely found differentially expressed proteins based on different protein inference tools.The seven sheets with names “supp.tab1” to “supp.tab7” show the literature proofs for validating uniquely found differentially expressed proteins based on five protein inference tools ProInfer, EPIFANY, Fido, Percolator, PIA and two quantification analysis platforms FragPipe and maxquant.(XLSX)  Click here for additional data file
Genes (40): PRKN, BZW1, CBL, MPDZ, PSMC1, SOD2, LRRK2, BAZ1A, PODXL, MED14, HERC1, EIF4G1, SERPIND1, BRCA2, XRN1, NHERF2, FBLN5, LDHA, LIMS2, CNOT8, ACE, DOCK1, CPSF6, PARP1, UBR5, SF3B1, GCN1, FLNB, IGF1R, UTRN, BDP1, LAMB2, P2RX7, EEF2, ARID1A, SORBS1, HSPB1, BCL9, QARS1, BPTF

Column: pcbi.1010961.s003.xlsx-supp_tab6-Unnamed_3
Genes (21): SULT1A3, C1orf116, ABCE1, MYO1D, FHL1, ADD1, PDLIM5, ALYREF, HACL2, HDLBP, TNPO1, TLN1, GART, CAVIN3, ELAVL1, CNN1, PRSS1, NARS1, PGLYRP2, EIF3CL, GARS1

Column: pcbi.1010961.s003.xlsx-supp_tab7-Unnamed_3
Genes (19): SNX1, EFHD2, YWHAB, TOMM70, EIF3I, TPR, PDLIM2, GNA11, RPL14, HSPH1, LAMA4, ACAT1, SERPINA6, PTBP1, TJP1, HLA-DRB1, STRAP, EIF3L, ALDOC
